Paper: PMC10176861 (part 2 of 2)
Source: Rummagene, which extracts columns of genes from supplementary tables. Genes are given as human symbols even where the study used another organism, and not in the table's order.

Column: 13059_2023_2957_MOESM3_ESM.xlsx-Table_S3-ensembl_id
Genes (1266): OR4A16, FAM240C, PPIAL4F, GOLGA6C, TMSB15B, KRTAP4-7, TUBA4B, TBC1D3B, TAS2R31, CAGE1, ANP32D, IFNA7, KLK9, NPIPB9, NPIPB6, LYZL2, NUTM2E, ZNF816, STRIT1, UGT2B17, ERVV-2, PABPC1L2B, UQCRHL, OR5T3, CLEC18A, RPL36A, ZNF844, EIF3C, CTAG1B, NUDT4B, C11orf98, TBC1D26, LCE1F, F8A3, LRRC37A2, PNMA6E, ZNF808, GTF2H2, CT45A1, KRTAP22-1, RGPD5, CDRT15L2, POLR2J, VCX3B, AIM2, ADH5, ZNF724, SARS2, CT47A1, KRTAP19-2, PRAMEF2, AKR7L, AKR1C1, GK, TBC1D3G, NOTCH2NLC, SIGLEC14, OR7G2, NBPF11, CTAGE6, ZNF20, RPL41, TEX53, OR2M3, SSX1, SULT1A4, KRTAP5-2, POTEI, AMY2B, HLA-G, SIGLEC12, MMP24OS, PSG6, CENPVL2, SUMO4, CST3, SPACA5, RBMY1B, SPANXN3, FRG2, FPR2, KRTAP10-4, GOLGA8B, TMEM238L, NXF2B, POM121C, EBLN1, SPANXB1, EOLA2, DEFB104B, OR8K3, GSTT2B, MUSTN1, KRTAP12-1, NBPF4, TRIM43, PRR23D1, H3-7, RGPD2, MAGEA2, TSPY2, FNTB, LCE4A, ZNF727, ERCC5, ZNF93, EOLA1, IGFL4, TSPY8, SAA4, KLF18, EXOC1L, KRTAP19-3, CDRT15, ZNF681, KRTAP20-3, THSD8, DAZ1, PGA5, LRRC37A3, ZNF723, SPDYE1, TARBP1, VCY1B, CHMP1B, DEFA3, LRRC37A, CGB3, HBG2, CT47A8, ADH6, DAZ4, SSX2B, ZNF138, OR2A42, KRTAP4-11, OR4F16, ANXA8L1, TRIM64, CT45A9, PRAMEF19, ZNG1F, H2BC12L, GOLGA6L2, CNTNAP3, OR2AK2, CSAG1, TP53TG3E, NBPF12, TAS2R19, GOLGA6D, CT45A3, CLC, TPSD1, H3Y2, ZNF813, UGT2A1, USP17L1, XCL1, ANXA8, OR4F29, RHOXF2, PPIAL4E, OR5H2, ZNF660, SMIM38, TVP23C, GAGE2A, ACOT1, USP17L18, MAGED4B, GGTLC3, OR11H1, KCNE1, FOXD4L6, UGT2B28, TRIM74, MAGEA9B, ARMCX4, TIMM23B, RGPD6, ZNF737, RAB6D, DEFB4B, ZNF880, FAM240B, ZNF705A, SDHD, STH, OR10H5, SPRR2E, SPDYE21, HLA-DRB1, DUX4, CORO7, CSNK2A3, AGAP9, DEFB105A, USP17L5, GIMAP5, KRTAP5-10, USP17L28, DEFB131B, ZNF846, FAM236B, PIGY, SPATA31D3, KRTAP5-6, NPIPB12, SPDYE5, TAS2R46, PRAMEF26, FAM236C, BRD3OS, UQCR11, KRTAP19-8, FAM86B1, SUPT20HL1, VN1R5, RSPH10B2, ASDURF, NBPF26, HSFY1, TPSAB1, SPDYE10, RUMY4, ANKRD20A1, HTD2, GAGE12J, CDKN2A, EBLN2, SMIM35, GREP1, GAGE1, FRG2B, CCDC200, EPPIN, MAS1L, ADH1A, PRY2, SCHIP1, SSX7, TP53TG3F, NBPF14, TYW1, PRAMEF4, PRB4, FAM25G, UGT2B15, RPE, FAM47A, AARSD1, CT47A7, ZNF91, PRAMEF7, TUBA1B, KCNJ18, XCL2, RGPD3, SPANXC, ZNF705B, NPIPB13, CST2, DHRS4, IFNA1, CLEC18C, SPACA5B, OR2L2, RNASE11, TRIM43B, OR4M2, CCZ1, ZNF223, OR2T35, TVP23B, PERCC1, MSH5, DEFB4A, KRTAP10-1, POTED, ETDA, CAPNS2, OXCT2, PRY, TUSC1, KRTAP3-2, MBD3L4, ADH1B, SSX4, RBMY1F, FAM47E, PMIS2, DEFB103A, RABL2A, SIK1, PTTG2, MUC16, NANOG, HLA-F, KRTAP10-5, KRTAP22-2, KRTAP10-6, OR2H2, ZNF587, CSH1, SPAAR, MROH7, UPK3BL1, TRAPPC2, IFNA10, OR4F5, SCYGR8, LILRA1, OR10G2, ARHGAP19, RGL4, SMIM36, SPIB, CKMT1B, SMN1, CTXND1, HLA-DQB1, FAM246C, RFPL4AL1, FAM236D, SPATA31A1, SPANXD, XK, DEFB130A, NPIPB5, AMY1B, SHLD3, CT47B1, PRR20A, SMIM11, HIGD2B, LIMS3, PRB3, TSPY4, NUTM2B, ZNF493, OR2G2, TBC1D3D, RHOXF2B, SCGB1C1, ZNF85, OOSP1, POM121, IFNA4, RBM27, RUMY1, TRIM61, SPANXN2, USP17L3, RLN1, KIR3DL3, ZNG1C, POTEF, PRB1, KRTAP9-4, MAP1LC3B, KRTAP10-9, BIVM, KIR3DL2, MBD3L5, TMDD1, DGCR6, C10orf95, FAM156A, MTLN, ZNF486, GAGE12F, GOSR2, RBMY1D, USP17L15, SPIN2A, SMIM34, PRAMEF25, KRTAP5-4, ZNF705D, TEX54, KRTAP4-12, CT45A5, XAGE1A, IFNL2, MIA2, SCYGR6, ATP5MGL, CT47A11, HSPA1A, MAGEA2B, KRTAP9-6, NPIPB2, KRTAP2-3, CT47A4, NDUFA7, ZNF100, KRTAP9-3, DMRTC1B, KRTAP20-2, DEFB104A, RAPGEF6, HEPN1, CGB5, DHRS4L2, CT47A6, KRTAP21-2, SPDYE13, PIGBOS1, LGALS14, SLX1A, EBI3, KRTAP12-2, ZXDB, PNMA6F, ZNF626, S100A7A, ZNF658, U2AF1, OR5K2, RNASE12, NUTM2D, SPDYE6, ZNF610, CRYAA, LGALS9C, CHRFAM7A, LRRC37B, SPANXN5, POTEG, SLC35G5, GYPE, GTF2H2C, TRIM49D2, IFNA17, PGA4, CPHXL, C20orf204, PSG3, KIR2DL1, ZNF709, CASTOR2, FBXL8, SSX5, ARHGAP8, SCGB1C2, GOLGA8K, ZNF776, PRR20D, CEACAM21, SMIM41, SUPT20HL2, NPIPA1, OR2A4, PSORS1C2, VCX2, PPP2R3B, P3R3URF, TPTE, OR2T7, KRTAP19-4, ICOSLG, APOBEC3F, BCKDHA, LGALS7, TMEM191B, CCDC74A, CEMP1, CSHL1, PDXDC1, ARL17A, IFNL3, AMY1A, MBD3L3, CT47A5, NPIPB8, PPP3R2, HSFX3, LNP1, OR2T8, GAGE13, SPDYE9, BMP8A, SMIM2, KRTAP10-12, DEFA1B, MUC12, HNRNPCL3, POTEM, HLA-DQA1, MRFAP1, HSD3B1, EEF1AKMT4, OBP2A, AGAP4, SIGLEC9, NBPF19, ZNF347, FCGR3A, GOLGA8R, SCYGR1, CXorf49B, GTF2IRD2, NANOGP8, SPATA13, SLC35G3, GAGE12H, CXorf49, TCEAL3, CELF6, DEFB105B, ZNF98, HLA-DMA, FOXD4L3, GOLGA6B, AMY1C, CENPVL3, ACTR3C, HLA-DRA, ZNF749, CT47A9, PLA2G4B, KRTAP9-7, ZNF747, ZNF735, CTAG2, KRABD1, CENPVL1, HBG1, USP17L4, INO80B, VN1R1, NFILZ, HLA-DRB5, SCYGR3, LY75, OR5F1, CCL4, MYOCOS, PBOV1, OR10A2, PWP2, OR2T33, HLA-DQA2, CT45A10, USP17L13, SMIM42, KRTAP21-3, GAGE12C, ZNF83, SERPINA2, MUC21, SMIM40, LUC7L2, CT47A10, ADH1C, LITAFD, DEFB106B, EIF3CL, OPN1MW3, SPATA31A5, C17orf114, TBC1D28, OR2A1, UGT2B10, SAGE1, PTCD1, FCGR3B, POMZP3, CT47A2, RBMY1E, ADH7, CDY2A, HSFX2, DAZ2, TLR9, DDTL, TRAPPC2B, EDDM13, ZDHHC11, TBC1D3F, BOLA2, ZSCAN5C, FOXD4, LCE1E, CNTNAP3B, P2RX5, EIF1AY, TBC1D3H, ULBP2, PPAN, OR8B2, LCE3E, CDK11A, CTAGE1, CCDC195, GPR42, USP17L12, KRTAP19-5, LILRA6, GOLGA6L22, RTL8C, CT45A6, RFPL1, POTEC, FAHD2B, HPR, PGA3, MRLN, RGPD8, CFC1B, DMRTC1, F8A1, FOXD4L5, PRR20B, HMCN2, MS4A4E, STX16, KRTAP10-3, HLA-DPB1, ZNF69, GOLGA8N, CT45A2, MUC19, KRTAP9-8, C1QTNF9B, SPRR2F, LGALS7B, MT1G, BPY2B, BBS5, TMEM265, CD8B2, POU5F1B, USP17L22, PLGLB2, NPIPA7, NBPF1, CCDC194, HLA-DMB, ARMS2, NUTM2G, TSPY10, SLX1B, KRT6B, HBA2, C1orf226, NUDT11, POTEJ, ZNF738, SPAG11A, BBS4, FAM246B, SERF1B, FAM120AOS, RTL8B, GOLGA8O, HSFX4, C2orf81, ZXDA, CHRNA7, RAET1L, SERF1A, CGB1, DEFB108B, EEF1E1, CLN3, TOMT, FBXW10, MYEOV, WASHC2A, NBPF10, GSTT2, ZNF66, ZNF525, FOXO3B, SIGLEC7, MAGEA6, FOLH1, PRR23D2, KRTAP10-10, CALM3, RAB40AL, CDY1B, SLCO1B3, HLA-DOB, MAGEB6, CRIPTO, OOSP4A, HNRNPCL4, ZNF763, HLA-B, LCE1A, MLF1, OR1D5, LGI1, GTPBP6, UPK3BL2, USP17L8, PATE3, HSPA1B, GOLGA8J, SEM1, PRAMEF1, TMEM191C, PSG7, FAM156B, USP17L30, PSORS1C1, HSFX1, ZNF593OS, HLA-E, TMSB4X, KIR3DL1, USP17L29, ZNF417, TLX1, MAGEC1, NPY4R2, RFPL4A, KRTAP19-7, ZNF823, WFDC6, CARD16, LRRC51, NBPF9, KRTAP2-1, PABPC4L, GOLGA8M, USP9Y, POTEB3, ORM1, RBMY1J, TAS2R43, FAM86B2, UGT2B11, METTL2A, LCN6, PRODH, SNURF, TBC1D3E, MYCBP, BBS1, ZNF479, ECSCR, KLRC3, OR10G8, SPATA31D4, USP17L11, HP, ACOT2, PSG5, ZNG1A, PNMA8B, PRAMEF10, TATDN2, PRAMEF13, GGT1, HRURF, FAHD2A, CCL15, ZNF587B, OR4C46, DAZ3, ZNF765, VCX3A, SPEGNB, GAGE12D, FOXD4L4, NOTCH2NLA, RAB6C, TINCR, TRIM49D1, BPY2, MSANTD5, ZC3H11B, GGTA1, FOXL3, DEFB107B, CT47A3, AMY2A, RUMY3, CXorf51A, ZNG1E, KIR2DS4, HLA-DQB2, NPIPA5, RHCE, CCL3, MUC3A, GAGE12G, SPDYE3, ERVW-1, AQP12A, CTAGE15, ZNF701, ZNF761, KHDC1, HSFY2, GOLGA8Q, FAM236A, USP17L21, VPS33A, CFHR2, PPIAL4H, PANO1, ARHGEF35, ETDB, KRTAP5-8, HNRNPCL1, GAGE12B, MATR3, ZCCHC18, PSG1, OOSP3, RNASE10, OR4N4C, PRAMEF9, NXF2, OR5H1, OR8D1, SCYGR2, DEFA1, PRAMEF5, FCGR2B, CXorf51B, ZNF487, RABL2B, KRTAP13-3, KRTAP2-2, CCDC144A, SCYGR5, C3orf85, POTEB2, USP17L20, POTEH, SPAG11B, METTL2B, BBS12, ZNF705G, RGPD4, DGCR6L, MT1E, RIMBP3, TBC1D3K, RUMY2, PRAMEF14, HMHB1, MRPS17, CDY1, GAGE10, PRAMEF8, LILRB3, AGAP6, BLID, NOMO1, ZNF780A, CKMT1A, POU5F2, NPIPA2, TBC1D3I, LCE3D, KLRC4, FAM25A, GOLGA8F, TPSB2, CSAG3, CGB8, OR2M2, PSG11, AQP12B, SRGAP2C, OR8G1, PRR20C, KRTAP20-4, ZNF491, TUBA3E, SSX2, OBP2B, PRB2, OR1A2, TBC1D3C, TRIM51, APOL1, PLK5, RPA4, C2orf92, LRTM3, GH2, KRTAP19-1, USP17L17, VN1R4, OR4F3, LCE2B, PRAMEF18, SMIM10L2A, SPDYE12, SMIM10L2B, OR4A5, SOHLH2, OR13C9, CT45A7, CGB7, NCBP2AS2, LY6G6F, TAS2R50, SPDYE2B, TAS2R30, CTAGE9, SYSRN, GOLGA6L1, OR1D4, IGLL5, GOLGA6A, C20orf203, RBMY1A1, PRDM7, ZNF676, KRTAP19-6, KRTAP13-4, ZNF208, ANKRD30B, GRAPL, GSTT4, SCYGR10, PEX39, EIF2S3B, TMEM271, PRAMEF11, OR11H2, CSH2, LIMS4, NBPF20, EVI2A, EYS, ZNF717, OR2T12, WASHC1, SYT15, SPDYE16, DEFA4, IER3IP1, CT45A8, PATE4, PRR33, POLR2J2, MAP1LC3B2, SPRR5, CCL3L3, NOTCH2NLB, OR2L8, BBS10, H3Y1, OR2S2, HBA1, GATD3, BOLA2B, ZNG1B, PRAMEF33, TGIF2LY, CTRB1, HLA-C, RNASE3, MBD3L2, GOLGA6L4, ORM2, PPIAL4A, NPIPB11, KRTAP10-7, TRIM77, GALNT4, KRTAP1-5, IGLL1, LGALS9B, NPIPB15, GLUD2, SMN2, PILRB, SPATA31A3, SMIM44, TRIM48, RGPD1, USP17L25, SPANXA2, JTB, PRAMEF27, SHPK, B3GALT9, KRTAP1-1, SSX4B, GOLGA8T, ZNF492, KRTAP6-1, POTEE, NTPCR, NLRP2B, ZNF836, EIF5AL1, HLA-DPA1, TNFRSF10D, OR2T10, HNRNPA1L2, USP17L27, SPDYE17, ZBTB8B, KRTAP4-4, APOBEC3A, APOL4, ASAH2B, OR4X1, SPDYE8, KRTAP5-1, SPRR2A, NUTM2A, CSNK2A1, SMIM39, KRTAP9-9, CLEC18B, NUTM2F, GOLGA8A, FAM25C, DEFB106A, TCP11X1, KRTAP9-2, KRTAP2-4, CCZ1B, RSPH10B, OR2T5, OR5AC2, LCE2A, HNRNPCL2, CTAG1A, ZNF814, RIMBP3B, LYZL1, FAM246A, ZNF594, CNPY2, SMIM28, GOLGA8G, PRR20E, XAGE1B, NBPF6, SULT1A3, EVPLL, PLGLB1, TP53TG3C, XNDC1N, DLEU7, CFHR3, USP17L24, C13orf42, PRAMEF15, UQCRH, SPDYE2, VHLL, TMED6, DEFB130B, GOLGA6L6, SPIN2B, PSG8, MT1M, C10orf143, KIR2DL3, ZNF266, DPEP2NB, MAGEB4, FOXD4L1, TRIM49, DYNLT2B, KRTAP10-8, MICB, USP17L2, GTF2IRD2B, PRSS41, NACA, PGAM4, TZMP1, SMIM43, RNASE13, OR4F21, ZNF726, CDY2B, POTEB, CNTNAP3C, OR2AJ1, CFC1, ZNF177, RASA4, ADH4, GSTM2, PCDH11X, ATAD3A, SPANXA1, KIR2DL4, GOLGA8S, LCE2C, BBS9, CPXCR1, DEFB103B, GYPB, STEAP1B, HLA-DOA, LCE2D, GAGE12E, GPHRA, OR2T34, F8A2, LILRA2, KRTAP5-5, SIRPB1, OR4M2B, CT47A12, ALG1L2, IFNA16, LILRB2, SCYGR7, OPN1MW2, OPN1MW, TUBB8B, RPGR, DEFB107A, SIGLEC16, MISFA, HCAR2, MAGEA9, NBPF15, PABPC1L2A, TBC1D3L, SPATA31A6, PRAMEF6, GOLGA6L10, CSAG2, TMSB15A, SPDYE15, H3-5, VCY, CALM2, CDK11B, SPATA31A7, MTCL3, GOLGA8H, OR5H14, MAGEC3, WASHC2C, ZDHHC11B, NPIPA8, TSPY1, OR1L3, OR2J2, CELA3B, SPDYE14, PPIAL4G, USP17L10, FFAR3, OR56A5, KRTAP4-1, ZFP41, TRIM73, KRTAP1-3, TP53TG3D, ERVV-1, SPEM3, ZNF254, BPY2C, STIMATE, C4A, TSPY3, NPIPB4, RASA4B, MT1H, PRH1, OR51A2, MUC2, ZNF429, DEFB131A, IFNA13, OR14A2, HLA-A, KLRC2, TM4SF19, MARCOL, NAT8, TRIM34, GPHRB, SCYGR4, SPRR2D, ERVMER34-1, RHD, VCX, FBXW10B, TUBA3D, CCL4L2, PRR20G, C4B, SLC35G4, LBHD1, SERPINB3, GOLGA6L7, PAGE2B, VPS4A, KRTAP21-1, ANKRD36, C19orf85, USP17L26, CFHR1, MUC17, KRTAP4-9, KRTAP4-8, MICA, KRTAP13-1, NPIPA3, TP53TG3, MBD3L2B, NOMO3, PCDH11Y, TBC1D3, LCE1D, CCDC74B, ADM5, TRIM64B, TRIM49C, KRTAP5-7, LPP, ARHGAP11B, AGAP5, H2AL3, SMIM31, KRTAP5-9, USP17L19, OR10G4, YY2, PNMA8C, GOLGA6L9, KRT6C, SRGAP2B, GGTLC2, PAGE2, ETDC, FAM90A26, LILRB1, MRPL30, MZT2B, IFNL4, NT5C1B, DGCR2, ERV3-1, ZNF28, PRSS51, RIMBP3C, KRTAP4-6, ARL17B, OR51B2, MAGEA3, ZNF888, CBS, NDUFC2, CGB2, TP53TG3B, OC90, USP17L7, FAM153A, GH1, UBTFL1, RHOXF1, ANKRD36B
